Paper: PMC10287560
Source: Rummagene, which extracts columns of genes from supplementary tables. Genes are given as human symbols even where the study used another organism, and not in the table's order.

Column: 41591_2023_2347_MOESM1_ESM.pdf-10-CD3G
Caption: overview of adverse events (AEs) in the study is summarized in Extended Data Tables **1**  Supplementary Methods, Tables 1–6 and Figs. 1 and 2
Genes (37): ADORA2A, BTLA, CCL18, CCL19, CCL2, CCL21, CCL4, CCL5, CCL8, CD244, CD44, CD48, CD6, CD70, CTLA4, CXCL10, CXCL11, CXCL13, CXCL9, FOXP3, GZMA, HAVCR2, HLA-A, HLA-B, HLA-C, HLA-E, HLA-F, LAG3, LAIR1, PDCD1, PRF1, SH2D1A, TBX21, TIGIT, TNFRSF18, TNFRSF25, TNFRSF8

Column: 41591_2023_2347_MOESM1_ESM.pdf-11-B2M
Caption: overview of adverse events (AEs) in the study is summarized in Extended Data Tables **1**  Supplementary Methods, Tables 1–6 and Figs. 1 and 2
Genes (23): ARG1, CCL13, CCL18, CCL19, CCL2, CCL21, CCL4, CCL5, CCL8, CD14, CD38, CSF1, CXCL10, CXCL11, CXCL16, CXCL9, CXCR4, GBP2, IFIT3, IL1B, MRC1, SLAMF7, VEGFA

Column: 41591_2023_2347_MOESM1_ESM.pdf-12-CXCL13
Caption: overview of adverse events (AEs) in the study is summarized in Extended Data Tables **1**  Supplementary Methods, Tables 1–6 and Figs. 1 and 2
Genes (24): ANGPT2, CCL5, CD2, CD3D, CD3E, CXCL10, CXCL13, CXCL9, CXCR2, CXCR6, GZMB, GZMK, HIF1A, HLA-DRA, HLA-E, IDO1, IFNG, IL2RG, KDR, LAG3, NKG7, STAT1, VEGFA, VEGFB
